Paper: PMC3899011
Source: Rummagene, which extracts columns of genes from supplementary tables. Genes are given as human symbols even where the study used another organism, and not in the table's order.

Column: pone.0085614.s004.docx-0-Gene_Symbol
Caption: in As+3 transformed cells are 228 (Table S3) and 105 for induced and repressed (**Table S4**)  The list of genes significantly repressed by Arsenic in Human Urothelial Cells. The table shows the Affymetrix probe IDs, the gene symbols, the fold changes and the false discovery rates.(DOCX)  Click here for additional data file
Genes (75): MAL, ARID1B, DRC8, B4GALT4, PNISR, ILRUN, TRIM38, FYB1, REXO1, RNF213, HERC6, PSG5, EPC1, NR2F2, SLC1A4, RICTOR, PATL1, TEAD3, TENT5A, MAU2, TYMP, PXDC1, HOMER3, CA12, QKI, RPS27L, CFAP251, SLC6A9, PHACTR2, RBPMS, MOV10, COL12A1, DUOXA1, RABGAP1L, XRN1, HLA-G, C1R, SRGAP1, RNF19B, CFLAR, NR1D2, TBCC, THBD, OAF, ZFP36L2, C1orf116, MUC4, MAP2, KHSRP, RIF1, ISG20, PPP1R12B, ICAM4, HLA-C, CCND1, ASF1A, INO80D, AQP3, MXD1, ZBP1, AKIRIN2, SCAMP4, EPB41L1, SERPINB2, SPARC, LACTB, CREBRF, SLC12A6, LRP11, ETV7, NFAT5, MBOAT1, IL1RN, REEP3, STEAP3

Column: pone.0085614.s003.docx-0-Gene_Symbol
Caption: in Cd+2 transformed cells (Table S2). The DEGs in As+3 transformed cells are 228 (**Table S3**)  The list of genes significantly induced by Arsenic in Human Urothelial Cells. The table shows the Affymetrix probe IDs, the gene symbols, the fold changes and the false discovery rates.(DOCX)  Click here for additional data file
Genes (176): PHGDH, SEC61G, PCOLCE2, TMEM158, RPUSD3, DNM3, LFNG, NT5C3B, FZD3, RBFA, B9D1, CBX2, EFNB2, RLN1, DENND5B, EPOP, MTFP1, GAD1, TGFB2, CD320, MRPS6, PPIA, CDH2, CELSR3, MCOLN2, ODF2, PPIL2, MYB, NDUFAF8, CYB5A, TEX15, PRKAG2, LPIN2, ADGRL2, CTNNB1, PALLD, RS1, TUSC2, NR2F1, PDXK, SPAG16, CAMK2N2, TM7SF2, ASS1, PAFAH1B3, TFDP1, BRK1, PGK1, SLCO4A1, PRICKLE1, MANF, GXYLT2, ELFN1, SYTL2, IGFLR1, KRT10, IMPDH2, CARS2, GPI, TRIM36, POLR2L, CABLES2, CARD18, SS18L2, DSEL, ADGRL1, TRPC1, MIS18BP1, PGF, JAZF1, TBL1XR1, FAM222A, ITGAE, SMCO4, NICOL1, SLX9, SLC2A13, PCCB, SIGLEC8, CREB3L2, TLCD4, ANKZF1, DUSP9, SLITRK6, UGT8, CSPG4, ZFP69, DOCK11, PDE9A, ATP6V0E2, CNTN1, EGLN3, ACO1, GET1, TFPI2, MKKS, MATCAP2, PLAAT1, HS2ST1, LOX, DISP1, CCDC126, NUDT1, ARFGEF3, GLS2, NHS, ANG, GLS, BNIP3, SIPA1L2, SPTSSA, SLC41A2, SLC5A3, ZIC2, STARD10, CTH, LGALS1, TSPAN12, CLEC11A, MMP11, ATPSCKMT, DPM3, SLC16A14, KDM7A, WDR4, ARG2, KCNMB4, HYCC1, ITM2C, PIK3AP1, SNAPC1, SEMA4F, PDGFC, TMA7, DPYSL2, TST, ADAM22, EPB41L2, FREM2, SLC6A15, ARPC4, CATSPERZ, KCNS3, VOPP1, PKIA, PAPSS2, CALCRL, TSPAN2, PCDH19, SCRN2, IL27RA, DAB2, DAZAP2, ARFRP1, SH2D2A, DCLK1, DDHD1, CENPM, ZBTB7C, CPA6, SLC33A2, PLXND1, TMTC1, TMEM256, TRIB2, LIMCH1, COX18, TWIST1, ARLN, DHRS13, C2, LUC7L, COA1, FAM171B, SLC39A8, TCF4

Column: pone.0085614.s002.docx-0-Gene_Symbol
Caption: were found to be induced (Table S1) and 579 repressed in Cd+2 transformed cells (**Table S2**)  The list of genes significantly repressed by Cadmium in Human Urothelial Cells. The table shows the Affymetrix probe IDs, the gene symbols, the fold changes and the false discovery rates.(DOCX)  Click here for additional data file
Genes (354): SLC6A9, OASL, CXCL11, SDCBP2, IFIT2, DPYSL2, PRNP, NFAT5, SLC7A11, TACC1, PDLIM2, TNFRSF10A, NSMAF, PANX2, LYPD3, MARCKS, RAPH1, NOP16, RAE1, CNOT7, OAS3, SAMHD1, LETM2, TM2D2, SMG1, ALDH1A3, TRIM69, REL, EGFR, EHD3, IFIT3, BLMH, PER3, PITX1, C1orf116, EHD2, PSG3, B4GALT4, ZDHHC11, SOX7, BAG4, SLC22A3, GBP1, CDCA7, TMEM132A, TMEM259, LAMP3, SNCA, CNTNAP2, NHSL1, RIDA, GLT8D2, TUBB2A, PTK2B, STING1, SAMD4A, APOL3, TYMP, CENPW, EPAS1, MXD1, IGFBP2, CASP10, MAP2, VPS13B, CAVIN2, EXTL3, ZNFX1, SLC6A15, GABRE, PML, IL2, OAF, MAB21L3, FOXQ1, SLC7A8, TGM1, TEAD1, SLC40A1, IRX3, SHC1, CCDC3, BMPR2, P2RY1, SERPINB2, TGS1, IL20RB, FABP5, ETV7, ERLIN2, DRC8, RNF145, RASSF6, RASGEF1A, RGMA, TNS1, PCMTD1, SLC47A2, CYP27C1, PGBD1, PLEKHA4, VPS35L, ACE2, GSR, DGKA, CYP24A1, KLF6, CYP26A1, LPAR6, SP100, HGSNAT, MPP7, FLI1, CMPK2, MDFI, FST, NCOA2, DBN1, PPP2CB, TFCP2L1, KANSL1L, CCND2, NID1, CA12, LMO2, NTN1, FAM110C, ANKH, LDLR, OAS1, CCND1, TNFRSF10B, SLC16A4, XAF1, HELZ2, PSG6, GADD45A, CXCL10, CUEDC1, SORBS3, PKP2, MMP14, LYN, ZNF234, TP63, SHOC1, TRIM14, WNT7B, SOCS1, SH3PXD2A, UBXN8, CFAP251, GPX3, BMP1, NRIP1, NFKBIZ, UNC93B1, CLN8, MAU2, IL20RA, SYNPO2, TDRP, ADAMTS17, COL12A1, REXO1, CEACAM1, ZNF846, KRT4, LARGE2, PYGB, AKR1C2, ABTB3, ALDH3A1, IFIT5, GM2A, SACK1A, ARSI, SGK3, SAMD9L, CAMK4, ZBP1, TRIM21, BRF2, ATP5MC3, NRG1, ALDH4A1, ASPH, ECM1, MX2, USP25, ARHGEF10, C21orf91, RAD23B, PDPN, ST6GALNAC1, IFI35, IFIT1, SP110, RBCK1, MEIS1, WRN, TRIM35, PNPT1, CYP2S1, ATF5, SLC26A2, MTUS1, STAT1, HYCC2, HMBOX1, PHACTR2, ZNF703, IL1RN, CSPP1, SLC1A4, KRT17, DMTN, SLC35F3, PTDSS1, PPP2R2C, NBN, BCL11B, DRC11, SPARC, ADH7, IFI44, MRPL2, RPS27L, ISG20, CEP85L, MEGF9, ATXN7L1, EIF5B, LGALS9, PRAG1, MRPL15, SEMA5A, SPAM1, HERC6, IGFBP6, SAMD9, RIGI, MATN2, SERPINI1, DOCK5, BTN3A1, AKR1C1, IFIH1, NR2F2, LOC389831, PLAAT4, OSR2, OGDHL, ITPRIPL2, NKX2-3, THBD, RAB2A, NPM2, RPE, FUZ, TMEM237, HS3ST3B1, ELAVL2, CIZ1, ALPL, ANOS1, TGFBR3, AP3M2, RBPMS, PSG9, SHFL, SCO2, PLEKHF2, ACKR3, NPAS2, HNRNPA3, BATF2, EVA1C, FABP4, FKBP5, PPP1R12B, HSPA13, HES2, KLK10, MMRN2, TRAK2, DCLRE1C, GOSR2, ZNF185, PLBD1, NT5C3A, FKBP11, SERPINB3, MFHAS1, AS3MT, ERICH1, VIT, FZD5, GPC1, BCAM, RGS20, RDH10, IRF7, RTP4, NAP1L2, IL1B, ARMCX1, AFAP1L1, NR1D2, TENM2, TSLP, APOL6, EIF2AK2, ADD3, UGDH, ADGRF4, NCDN, SULF2, SLC15A3, VIRMA, NME4, PSG5, HR, STAT2, GCLC, INO80D, RSAD2, OAS2, PLPBP, SIRPA, ZNF395, FZD1, CFLAR, TTYH2, NFE2L2, SLC25A37, DUSP6, ZFP36L2, FYB1, USP18, BTBD2, TP53INP1, TSPYL5, CTSB, PRSS23, SCARA3, PXDC1, TEF, SPATA2, HLA-F, KLK11, SPATC1L, EFEMP1, TMEM140

Column: pone.0085614.s001.docx-0-Gene_Symbol
Caption: a false discovery rate (FDR) of 5%, 609 genes were found to be induced (**Table S1**)  The list of genes significantly induced by Cadmium in Human Urothelial Cells. The table shows the Affymetrix probe IDs, the gene symbols, the fold changes and the false discovery rates.(DOCX)  Click here for additional data file
Genes (414): ASS1, TMTC3, TMA7, PLEKHF1, AGR2, SLCO4A1, MRPS6, DENND5B, AREG, CEL, FOXO6, BHLHE41, HPGD, MUC1, TFR2, VILL, C12orf75, JCAD, CXCL8, PEG10, GPC4, PLEKHM1, TTC39A, TNIK, RBM26, ACVR1C, IL31RA, OCLN, TFEC, PPP2R3A, TRPS1, CCDC57, TOP1MT, CDH2, KSR1, LIMCH1, ULBP2, THBS1, PPP1R9A, C2orf76, USP12, TMOD1, PSTPIP2, PIPOX, SLFN11, PLS1, RFXAP, CPM, ITGAE, PTX3, DRAM1, RGS17, SLC41A2, TMEM117, DPY19L1, TCF4, FUT3, SOX6, DEPP1, NOX4, TMIE, TRIM36, TCEA2, STEAP1, TWIST1, SHOX2, C12orf56, EDNRA, SOX18, DPYD, DLL3, LRATD1, PLSCR4, USB1, STRIP2, FAM222A, NHS, RCOR2, FBXO41, ATPSCKMT, CNRIP1, ADGRL2, SPIRE2, CNTN1, GASK1B, PPP1R26, MTRF1, SIPA1, TNC, PDGFD, ADAM22, EEF1A2, DPM3, SHROOM3, IGFLR1, FN1, DNAJC6, NTF3, ACP3, CD55, LRIG1, BIRC3, PAXX, PLAT, ARHGAP29, GRAMD1C, VWA1, ACP6, UBASH3B, CAMK2N1, CTHRC1, ARMC9, RGCC, INPP4B, ARRB1, FERMT2, TLE6, SLC25A40, WBP4, CKAP2, CLNK, AFAP1L2, TMEM107, CCN2, GXYLT2, NEDD9, DAZAP2, ZNF286A, FAT3, ITM2C, CYB5A, ETNK1, ENO2, FNBP1, SVIP, GGT6, PLD1, ZBTB1, HBP1, PPM1H, SDHAF3, DUSP9, DHX34, PLEKHA5, TLR6, CXCL1, NDUFAF8, SUN1, IRX4, LCORL, PTPRG, TNIP3, GNA12, NT5DC4, NR2F1, AKAP12, SLC46A1, TRPC1, GDF15, SLITRK6, TSPAN12, CPT1C, VWA5A, HLA-DPA1, CFI, SERPINA1, PRICKLE1, DZIP1L, DISP1, TTC7B, DNM3, CBX2, NBEA, AKT3, SLC33A2, SPTSSA, PAPSS2, TFDP1, PCOLCE2, GATA2, DTNA, PLAAT1, SLC5A3, GLCCI1, CYBRD1, ACACA, STEAP4, ITPKB, PTHLH, ANKRD50, RFC2, TLCD4, GLIPR2, LFNG, PROS1, KCNK2, RNF128, BTBD8, CD59, NACC2, ADAM8, LY6K, GAD1, NEBL, TMEM38B, VASH2, MAF, EGLN3, SEMA3C, PTN, MYL4, DIO2, DDHD1, ZNF365, MEF2C, TMEM125, PPP3CA, SMU1, TRIB2, FEZ1, RC3H2, ODF2, EDIL3, STARD10, TDRD3, CALHM6, HIVEP3, ELF3, EPHA4, ATP2C1, SLC29A3, SNX10, SYTL4, UGT8, SLC16A7, NUP210, PMP2, SPAG16, TXNIP, ZAR1, TMEM256, PAQR9, EPN3, PCDH19, ARLN, MROH1, LRG1, CLEC7A, ARSJ, CCDC28B, RUNDC3B, DSEL, HOXB7, CITED2, IL27RA, DKK1, TLR4, ANKLE1, GPR161, CLDN4, RAMP1, FZD3, PLEKHB1, PRRG1, KCNMB4, MATCAP2, PLCL2, IL1R1, SUSD4, HLA-DRB4, MMP1, ATF7IP2, HOXA4, ARRB2, TRIM42, RABGEF1, FMO3, SLC16A9, CYSRT1, REPS2, TMTC2, CACNA1D, TRIM24, CCDC169, EFHD2, MAML3, PIM3, SMAP2, CXCL3, TMEM255A, SLC44A3, PTGS1, RAB26, SLC5A5, EPB41L2, MAP2K6, KCNS3, CBX5, FAM221A, MEST, NUP62CL, PRKCA, KCNK1, ENAH, DPPA3, GTF2IRD2, CFAP300, ZIC2, SYTL2, TEX15, WASF3, SLC39A8, PHLDA1, TLR1, CXCL2, IGFBPL1, ASB9, MMD, TMTC1, NCOA1, SOCS2, S100A4, EFNB2, CD74, CATSPERT, LYPD1, PALLD, ADAMTS12, TNFAIP2, TMEM45B, CALCRL, ZNF711, NAAA, SPIN4, HLA-DMA, TGFB2, SMCO4, VEGFC, ANGPT1, ABCC4, SETMAR, DDX3X, S100A13, ANKRD22, KCNC3, GLS, SH3BP5, ITGB8, DUS4L, CTH, NICOL1, SNX8, AKR1B1, SLIT2, MELTF, RIPOR3, DENND1B, TWIST2, GCHFR, RUNX2, SLC6A6, TJP3, RNF32, ATP11A, CASD1, PTPRB, PTPRR, RIPPLY3, FIBCD1, KREMEN2, SLC16A14, ARRDC3, KRT10, SERPINF2, PADI3, TRIB1, MRPL33, DMXL2, URB1, TMEM106C, NFE2L3, PDE5A, KRT7, PGM2L1, RBP1, MCOLN2, RHPN1, EMP2, GRB10, CFAP44, MNX1, ETS2, EDEM2, PHGDH, CA9, EPHX4, MYB, HS2ST1, TBL1XR1, PIERCE1, KDM7A, CCDC126, STYK1, SOCS3, TMC5, UFM1, PDGFC, ARNT2, NADSYN1, CADPS2, RADX, STT3B, CYBA, ABCA13
